Paper: PMC8898715
Source: Rummagene, which extracts columns of genes from supplementary tables. Genes are given as human symbols even where the study used another organism, and not in the table's order.

Column: CAS-113-1057-s003.docx-0-Table_S1_Detailed_data_for_16_CpG_sites_4
Caption: result, 16 sites were selected as target sites used for developing the assay (Table **S1**)  Table S1‐S11  Click here for additional data file
Genes (14): FBXO27, ADAM23, KCNK17, CCDC3, KIF1A, CLGN, BASP1, GLI3, MDGA1, WNT3, SLC22A17, FADS2, GRID1, MED12L
